Gene lists read by software from the paper's tables and supplementary files (Rummagene). Names were converted to human gene symbols, whatever the organism studied; row order is not kept.

Genes (2179): COL4A1, RAB26, GOLGA8A, AFAP1, GATA5, SEPTIN6, WASHC3, IQCK, FZD2, PDCD1, ETAA1, IRAG2, ANP32A, TGFBI, CATIP, TPST2, HCAR3, TRAPPC3L, PFKFB4, LIX1L, FAM171A1, RHOV, EEPD1, ASMTL, ZNF429, GAREM2, FDXR, PCDH15, BRME1, NUDT3, FEZ1, CPNE7, LAMA4, SAMD11, CLMN, SYT15, PPP1R3E, ASPG, ZNF724, TMEM52B, CPM, SLC10A5, GRAMD1C, DPPA2, FABP5, CBR4, NR5A2, PSTPIP2, GPD1L, GPIHBP1, TUBB2A, IL7R, IFNAR2, ZNF808, MICA, AREG, GAL, MAST4, ARRB2, IL1RN, PRXL2A, SNED1, ALX4, SCARB2, SLC41A1, HSPB1, KLK8, DHRS3, SYDE1, PEAR1, GSAP, STAT6, GDA, PPFIA3, AQP3, TRAK2, VAT1, TMEM116, MAP4K2, PELI2, P2RY2, TMEM38A, DEPDC5, SGSM2, KDM5B, SLC2A6, CYP11A1, RAD9B, INAFM2, ITGA2, GARNL3, SYT12, DLK2, CHN1, SLC45A4, ALOX5, TP53I3, MCM9, PLA2G4E, F8, DHRS4, ATAT1, CNKSR3, CARD16, DBNDD2, RGS12, SQOR, SHISA2, RBM43, DSP, KCNK9, KRT7, LIPH, CMBL, FRS3, CYP39A1, KIF13A, VPS18, DNAJC6, METTL9, REG1A, PIK3R1, CAPN1, BICDL2, IL4R, SORBS1, DSG2, SLC26A11, OCIAD2, SLC9A8, GLIS3, DDAH2, CAMK1, LDB3, FBLIM1, CRISPLD2, MFAP5, DENND4A, PPP1R3D, TSHZ2, DSC3, PYGO1, SLITRK6, CDIN1, UGT1A6, F10, KRABD3, RNASEH2A, EHD2, TINAGL1, VASN, POU2F3, LPIN1, APOOL, MOCS1, PXDC1, SESN1, TLCD2, MAFA, TXNDC11, ESPNL, VSIG2, ZG16B, GPCPD1, BRSK2, LRRC75B, HID1, ELAPOR1, TNS1, LOXL2, FRK, SLC16A5, PCDH1, MXRA7, NBPF8, GDPD1, CCDC34, ZFP30, IMPA2, EPHB6, ARL4C, EPS8, SLC43A1, MSRB3, ARL4D, SFN, ZNF776, CNTNAP3, COQ4, MSLN, ALCAM, ACBD7, HCN2, PARN, DRAM1, PAG1, LHFPL6, EHD4, ATP6V0E2, STRA6, ARL14, FN1, MTARC1, MPG, TRANK1, FUNDC1, CFAP20DC, NET1, NMRAL1, PNPO, RNF144A, PITPNM3, KIFC2, ERV3-1-ZNF117, SLC27A3, CPLX1, TGM3, MRPL57, ARSB, CA9, ST6GALNAC2, GRAMD2B, KDF1, TMEM270, FAXC, HRCT1, BLCAP, TP73, MTURN, DST, CDKN2B, MORN4, PRRG4, GALM, CALHM3, SCPEP1, COL16A1, EFCAB11, CROCC, SRPX2, SRGAP3, SCEL, GJB5, PLA2G4A, ZNF260, VAX2, FAM228B, KLRC3, EVPLL, MUC13, FABP4, ACTL8, XDH, GTF2H4, TMEM164, SIDT2, TMX4, RNASEL, L1CAM, SPRY4, S100A2, TXNIP, TMEM185A, GLP2R, NOTCH4, CLCNKB, MYOM3, ACP5, NR2F1, TAF11, SERPINB2, BOLA2B, FREM2, JCAD, SLC7A5, TH, CHCHD10, SLC44A5, SULT1A1, PTP4A3, PSCA, IRF6, EMP2, ANKRD22, ATF3, ZNF362, MMP1, TRIM39, ECHDC2, MBOAT1, ECI2, IFI27L2, SEMA6D, ADGRL2, ACSS1, TSNARE1, COQ10A, FOXF1, OAS3, SERPINB4, CD82, CEACAM6, PPL, MDN1, LY6G5B, TMEM14B, EMP3, EPS8L3, UBA7, ATP1B1, PTPRB, AFAP1L2, GRIP1, AKR1B10, TRIM6, ARFGEF1, CBARP, ZNF711, TNF, ACAA2, SPP1, ZXDA, CALCRL, LRRTM4, YPEL4, TMIE, UNC5B, CEBPA, SERPINE2, ZDHHC8, SMPDL3A, DDAH1, PLEKHF2, C1orf216, HHAT, JUP, SEMA3C, MBL2, SORT1, MKRN3, CROT, DOK4, CLSTN3, P3H2, CCNJL, BCL9, CSTA, METAP1D, SERPINE1, PDZD9, TMOD2, SLC34A1, LMX1B, HCAR2, OLR1, ASTN2, RNF19B, DZIP1L, CA12, AKAP12, RNF227, PROCR, COL5A3, PHYH, SYK, SPINK5, FGF11, ABTB1, SERPINI1, KRT23, LYPD3, ZNF239, MTCL1, EPHB4, WHRN, MIPEP, FZD8, DNASE1L1, MMP17, WNT9A, TMEM154, KLK10, KCTD12, NPR3, HMOX2, TDRD5, ETV1, SNRPN, PIGU, RAI14, TBC1D2, GOLGA8B, PLAAT2, SLC47A1, NPY4R, NBDY, HIBADH, EEF2K, NECTIN4, TAX1BP3, HMGCS2, ANKH, PRAP1, RELB, PDE4B, FOXP2, RP2, IQSEC3, GABPB2, MPI, CYBB, FUT4, ZNF440, C9orf50, CDYL2, SLC43A2, SMIM1, SFTPD, H2BC8, DHRS9, FAM78A, SMARCA2, FAM171A2, SLA2, TLR6, MOSMO, CLEC16A, ZNF605, MCOLN3, HMCN1, TVP23A, ENOX1, DSE, ADIRF, GRHL1, CCRL2, SACK1A, SNRPA1, MVP, BIRC7, COQ7, PNMA2, IFT57, OGDHL, CLDN16, SH3RF2, PLAT, P3H1, NCF2, NTN1, COL9A2, SCN9A, C1orf210, STK40, TGIF2-RAB5IF, CDH5, INPP4B, PRRT3, FSD1, TRIML2, SCN1A, MAP2, TBC1D16, BARX2, CA13, LOC102724560, SARM1, KMO, FKBP10, SMARCA1, KCNK2, CNKSR1, ECH1, BIN1, H3C8, SAMD4A, TAFAZZIN, PEG10, PTPN6, NPIPB6, WNT10A, CTDSPL, FOXD1, MANBA, UNC13D, CXCR4, RPS6KA2, STOX2, ADGRB1, HRNR, PLXNA2, STYXL2, IL32, FOXJ1, KLF3, RNASEH2B, RADX, ADGRB2, DENND5B, RAD51B, DUSP10, WHR1, ADCY5, CCDC51, SH3GL3, MEIS2, MCOLN2, BUB1B, ZNF354A, KCTD15, PKIB, ITGA6, LRG1, ELF4, TRAM2, LCP1, COL5A1, ALDOA, ADORA1, ITPKC, GAS6, PHLDA3, OSBPL2, KCP, NAV1, VIM, MYO15B, MMP13, CLIC5, EHF, CMIP, ADARB1, NSMCE1, CTSF, CDK18, BICDL1, ZNF233, GBP2, SEMA7A, FAM151A, EHHADH, DNAH6, PPP1R9A, PLAU, PKN1, GATA2, CBX6, KLHL23, TUBGCP5, ATP6V0C, PDGFA, FOSL2, NFE2L1, RDH16, DIO2, TMEM170B, ANXA8, BCAT1, VPS9D1, CAPG, SYCP2, NIPSNAP3A, AQP11, LRP4, NPAS2, MXD1, ZKSCAN3, ADAP1, C1orf116, ITGAX, COQ8A, MICALL1, SESN3, CHST14, KIFC1, CHMP2A, ZNF695, PLCD1, PPFIA4, ACSL1, FBXO27, CNTNAP3B, PCYOX1L, HNF4G, MEIS3, LAMB3, MAP3K6, MARCKSL1, NDUFAB1, MIA2, COL24A1, TRPV4, CORO1C, PER2, BTN3A1, NOXO1, MYH11, NINJ1, POLH, NR4A1, XPO5, PPOX, PRR4, LONRF2, PCSK1, SCUBE3, MIMS2, NYAP1, FAM3A, CNTNAP3C, USP43, C2orf15, ALPP, CYP2R1, TC2N, SH3PXD2B, EID1, CDH8, MCRIP2, NUDT18, FBP2, SERINC2, KRT6C, MGST3, RNF6, WDR90, WTIP, MYBL1, TMEM125, CLIC3, S1PR3, DYSF, PSD3, MAPK12, THOC6, HOXA3, SOX7, DTX4, RNF152, TNXB, ADCK1, RFLNB, INPP5D, XIAP, ESPN, RXRA, DAAM1, SOX15, NEU3, POU6F1, EHMT2, NUDT7, RAET1E, STK26, NNT, PIK3IP1, PARD6A, CCL2, CYP1A1, PAN2, RAET1L, SAMD5, PLIN4, ZNF213, SLC52A3, OLFML2A, PML, H1-6, UGT1A9, NEURL1B, STMN3, TBC1D22B, PI3, PXYLP1, EPHB3, POPDC3, SLC16A1, PLA2R1, TMEM219, TLE4, TMEM158, SLIT2, DHRS4L2, UPK3B, FLNC, KRT15, DAW1, FAM227A, HDX, SLC67A1, CCN2, RAG1, DNAJC18, SERPINB8, RPH3AL, H2BC14, SULT1A3, ZNF253, MYO5C, EDEM1, ITGB2, SOX2, ALDH1A1, PRRG1, DECR2, CKMT1B, CPPED1, SEPTIN3, KRT1, DCTPP1, MBNL3, FOLR1, IQSEC1, RAB27B, DGKH, IKZF2, ZSWIM5, MECOM, ITGB6, NBPF14, ARHGAP29, ANP32E, APOBEC3C, NPHP1, BRINP2, RABEP2, FZD6, DSG3, DLEU7, CRACDL, GCNT3, IGFL4, FGD4, HEY1, GJB4, PDP1, BAHD1, NUP62CL, MGST2, WDR72, CASK, TRIM7, CCDC32, CBS, INKA2, FLOT1, ENKUR, RNF182, GPRC5C, ABHD11, CSF1, TTLL7, UGT1A8, GBP3, SYNM, BOLA2-SMG1P6, PPM1L, TACC1, CERCAM, PTGDS, DAB2, BCAR3, TRIM49, CLDN3, NBL1, NES, ZNF620, GLO1, TPMT, DLEC1, LIMCH1, ATP8B3, RIMS3, PRRG2, NOTCH2, OAF, DCLK1, PTAFR, ASPNAT, NHERF1, RYR2, ZNF462, ARID5B, SYT14, COL18A1, TM2D3, TUBB2B, ZNF559, NPNT, CACNG6, FGFR3, DPP6, ARHGAP11A-SCG5, FBXO17, GFER, SPA17, GRHL3, PRRX2, CSRP2, ABTB3, KIF3C, PLXND1, IDS, PAPSS2, ST3GAL2, MUC1, LRFN4, PTHLH, BRCA2, SNAP25, MAGED2, BCL2, SOBP, C22orf23, QPRT, NCOA3, SH3BGRL3, SUSD1, TMEM45A, BASP1, SESTD1, ST6GALNAC1, ST6GAL1, CHRM3, EMP1, ZNF726, HEG1, TRIM68, KIF21B, TSC22D3, SALL4, LSAMP, COL6A2, ZNF154, NFKBIZ, WDR26, DUOX1, TCP11L2, RUNX2, HAUS2, ANO3, ENOX2, SEMA5A, KCNS3, TRIM15, NUAK2, ACVR2B, SYNGR3, PINLYP, RAP1GAP, DYRK4, KRT6B, TXNDC5, PYCR2, NME4, TXNRD1, FAM241B, CSPG4, GNAZ, BOLA2, INPP1, ARHGEF37, XK, SLC6A14, MFAP3L, ABCC1, CFAP43, BCL11A, SCN1B, EPHX1, CRAT, GSTP1, SDCBP2, ZNF385A, LARP6, KRT17, UGT1A4, SPATC1L, STS, TNIK, MYORG, OXSM, SLC36A1, TPRG1, SH3BGRL2, VAV1, CENPV, PACC1, HABP4, MTCP1, IL27RA, RHOBTB1, ADAM28, GRTP1, PTBP2, PRDM16, MLYCD, RHOU, CRYBB3, CLN3, ABTB2, KNSTRN, ZFP90, PPP1R14C, S1PR5, MAN1A1, CCDC85B, SSH3, CNBD1, KRT14, ELF1, SLC26A2, ACE2, IFT88, TCIM, OSTF1, CARD6, SSBP2, NBPF9, CD163L1, DMTN, DHRS2, IL7, TEK, ABAT, RASD2, C8G, ABCG1, PPARGC1A, C6orf132, NGFR, SYDE2, COL9A3, GDF11, PTPRQ, MPHOSPH8, SLC24A1, FBXO2, S1PR2, TNNI2, MAP3K5, PTGS2, SLCO1A2, ZNF860, MTUS2, SLC27A2, AOC1, SEMA3F, HLA-DQB1, ZNF688, HGD, BST2, PODXL, LTBP4, ACSF2, ATP2C2, VILL, ADGRV1, MAOB, PYGB, POU2AF3, MAPK3, HERC2, PPM1H, ARRDC4, GDF15, TMPRSS3, SEMA4C, ROGDI, COX7B, ITPR1, PLAC8, RAB38, HES2, ZNF736, ZNF10, RAPGEF5, SANBR, ITM2B, SCCPDH, FHL1, LGALS3, SGF29, BMP2, SOX5, CELSR2, C1S, ALPI, SPTBN5, NALCN, TNS4, PDLIM2, NCK1, SPEG, WDR44, EPPK1, RASSF4, JOSD2, FLRT3, SUPT3H, CAP2, IGFBP6, UBTD1, LMO7, SMAD7, MCTP2, GRAMD1B, DGCR6, MFSD2A, ZNF555, FBRS, SATB1, SLC39A11, GPT, SLC2A1, MUC4, SDK1, MARVELD3, ENDOD1, PARP4, ZBTB42, DEPP1, KIRREL1, TPM2, MYPN, BACE2, FOXH1, HSH2D, TRDN, PRODH, ETS2, KCNN4, SULT1A4, ERO1B, PALB2, HDAC9, ROR1, PCTP, SLX1A, MCF2L, MAN2A2, C6orf163, ASIC1, ITGBL1, LIPM, SLC35C1, SNX29, PHGDH, FZD10, GAS7, IL1R1, LOC112694756, JUNB, CHRNA9, ITGA3, NBPF10, ZNF267, RASSF6, CD68, IFI27, KLHL3, SSTR5, ANO1, SEMA4F, SP5, MYH14, ACVRL1, PZP, PDZD7, PLP2, CKMT1A, AIM2, KRT20, CCDC191, GPR87, BBOX1, TCP11L1, DLG3, TMBIM1, CCDC88B, KATNIP, SHLD1, LRP1B, CABLES1, SLC47A2, ZNF615, ALPK1, DEGS1, COL17A1, KCNK5, CYSRT1, LPIN3, ARL11, GADD45B, LPAR1, SYNGR1, RNF144B, IL18, ELMOD2, DOCK9, ALDH3A1, NCR3LG1, OTULINL, LAMA3, BHLHE41, CALHM2, MMRN2, PRADC1, TGFB1I1, SREBF1, PRKG2, OR6B3, MEX3A, ACY1, PIK3C2G, CCDC122, ZNF713, TIPE1, NPY4R2, TMEM141, LOC102723996, S100P, SLC27A4, DLX1, SLC1A4, ABI2, CTRL, THRB, TLE1, KCTD20, BTG2, ZNF134, UQCRC2, LIFR, EGFLAM, PTPRU, SSPN, FRMD5, MATN2, SLC16A6, PALMD, SLC4A11, PEX11A, TPRG1L, MTUS1, RAPGEF3, RTN4RL2, SACK1F, NUSAP1, MMP24OS, ORAI3, GABRE, BTBD16, FBLN1, P2RY6, CYP4F11, VWA8, MYLK3, NLRP1, ARHGAP42, RSAD2, CACNB1, KLHL5, ZBED2, FGFR1, MYO1D, TENM3, RAB3IL1, SLCO4A1, SACK1E, PPARGC1B, TMEM74, CTSD, PRR13, ANKRD65, NFKBIE, TMCO4, PTGS1, BDH1, SLC22A3, LRIG1, SLC2A9, PDZD4, CLCA2, RIN2, KCTD1, CHD9, DYNC2H1, PTK2B, LYNX1, CDH1, TYSND1, TRIM29, OVGP1, ZNF77, ATOH8, IL17RD, PRRC2A, NPIPB5, STXBP2, FOXP1, DNAJC28, ZNF764, CHRD, PIK3CD, NOP10, CDIPT, TSLIG3B, FAM50B, ECM1, GPR37, CALB2, ZNF624, POLD4, ORAI2, LCA5, DCUN1D3, PRR3, KRT6A, OAS1, PTPN13, NYAP2, LITAF, UBE2I, DTNB, EOGT, COPZ2, RAB5IF, PADI1, NOTCH3, ACSL5, KRT13, SELPLG, FLYWCH1, EXTL2, CYFIP1, MPP7, EPS8L1, MAPT, PITX1, MISO1, NAB1, TNC, VIT, PAGR1, GPT2, FAM107B, ZNF219, MET, UGT1A3, FLG2, SETDB2-PHF11, ADD3, PLSCR1, KRT10, BMF, ANKRA2, DNAH17, GAST, ICAM1, IL6R, CPEB2, NTF4, KCNAB2, SNAI1, SGSH, TMEM117, CACNB3, WNT10B, ZFYVE19, TRABD2A, KIAA1217, TCEA2, ITGB8, KRT78, SMYD3, CEP72, N4BP2L1, FBXO32, ZNF704, A2M, C4A, ADRA1B, MPDZ, SPIN3, ARHGAP11B, S100A14, PROM2, PLCL2, GPR176, KLHL17, NMRK1, BNIP3, TBXA2R, VSIG10, ARL6IP1, MYOT, TNFRSF18, ZYG11A, TMEM47, CYP4F12, ARSJ, ETNK2, ZNF81, IRAK4, EBNA1BP2, NRCAM, FA2H, PORCN, EARS2, IGF1, TTC9, TENT5A, CLCN2, IGFBP2, ST3GAL5, LY6D, NIPAL2, RGS10, SYNE3, SEPTIN1, LMBRD2, STON2, ACP3, ANTXR1, SLC25A21, USP13, PDE4A, HPGD, ACAA1, CYRIA, ZIC2, RHOBTB3, OBSCN, LHX2, FOXA1, TNFRSF25, TM6SF1, TMBIM4, UST, TBX1, ANK3, SHC3, ARID3B, NAT14, CYP27C1, NR1H2, STYK1, LCN2, H4C13, FAM131C, ERCC5, SH2B3, LMO1, PHF21A, COX5B, HOXA13, NUDT8, TBC1D10B, SMIM10, FOXP4, TMEM87B, UGT1A5, DGKQ, WLS, DDX60, BLVRB, PDE5A, CD83, FGF2, FRY, NHLRC3, PER1, AASS, FAT2, PLEKHB1, GJC2, PARVB, IFI16, MICB, CCL20, FAM234B, FUT3, WNT11, TUT4, KIAA1614, SOCS2, NOTUM, BAHCC1, HLF, SYNE2, GABBR1, STARD9, S100A16, SKA3, KLHDC3, DGLUCY, LRP11, MPP2, MDGA1, KLF5, STARD8, SERPINB5, GNE, PIGQ, PTPRR, TTC7B, CDKL5, CCDC28B, CCDC85A, CPLANE2, GLI2, PTPRS, CFAP68, LOC107985876, ABHD14A-ACY1, TJP1, EFR3B, HIRIP3, VIPR1, LIMK2, RIC3, RASGRP2, CFH, TAF8, SETDB2, NOMO2, ZKSCAN8, MED12L, MARCHF2, ZNF341, MACROD1, GPX2, SERTAD1, TMT1A, MDC1, GNG4, FOXQ1, MYL9, TLN2, NUDT6, RILPL2, SLC10A7, RPUSD1, MYH15, KRT19, SLC25A20, C19orf33, ERF, TNFRSF11A, FZD4, P2RX5, IER3, CSGALNACT2, TMC4, ETV7, DEPDC7, SLC25A27, PER3, FLNA, TFCP2L1, KIAA0040, CALML5, SLC29A3, HSF2BP, FLG, NEK7, ICOSLG, LRRCC1, NAA20, GPR153, BLACAT1, LOC107984449, ADAMTSL5, KIF16B, FOS, LGALS9, TXNDC8, LGALS2, PRICKLE4, DMBT1, TENT5C, SNAP23, ENTPD1, SYT8, METTL27, ULBP2, TRPM4, C11orf86, NUPR1, CD86, SLC35F3, MAFF, LGALS1, TLR4, NBPF26, MAB21L4, GK, SEMA6B, SAMD9, MBOAT2, CITED4, INTS6L, STX4, GNA15, CDKN1C, PMFBP1, SLC37A2, PLEKHG5, GSN, ADAM8, CORO2A, NMNAT2, CLIC2, EXOC1, EPB41L1, PAQR5, ATP8A1, SCIN, INAVA, MICAL2, ZSCAN2, MFSD6, EPHB2, ZNF488, TAPBPL, INKA1, TIMP3, KIF7, KCNJ12, CDAN1, PSD4, OIP5, GABARAPL1, MAVS, INHBB, BACH2, CTSB, ENPP1, ZNF705D, KANK4, TPD52L1, BDNF, ANXA6, TLCD5, ETV5, DCTN5, ACSM3, CCDC152, ADGRF1, SERINC5, SBSPON, ATP2A3, BAZ2B, ACOT11, AKAP11, AP1M2, RPP25, TET1, GALNT13, ADGRF4, MDM4, BCO2, SLC35D1, THRA, AMIGO1, DOCK11, EOLA1, MMP12, PLA2G6, RGS20, ALDH2, SH3BGRL, HCFC1R1, TRIM22, INHBA, SLC9A3, PLPP3, ALDH3A2, TTBK2, DHX58, BNC1, TSKU, ITGB4, ZNF785, SLC19A1, GALNT3, SLC35A2, ZDHHC20, LNX2, CMKLR2, UGT1A10, IQGAP2, TP63, APOBEC3B, DNAJB2, ARHGAP23, KIAA0319, NUTM2A, PHOSPHO2-KLHL23, CERS4, TRMT9B, SLC25A14, AKR1C1, CAMK2A, STEAP4, ACER2, CTNNAL1, PPARA, KPNA7, PRKCH, PPM1K, FBXL17, C4orf33, NECTIN1, CYFIP2, CLDN9, KLK14, KLF8, CPVL, GCLC, ADGRG3, ANTXR2, RNF122, AGR2, FERMT1, VARS1, NOX5, SHISAL1, COBL, ITPR2, PLGRKT, LUZP2, TAB3, PRSS23, AKT3, MAP2K6, AP2A2, SLC45A3, SERPINB3, CCDC120, AKR1C2, NPIPB4, RALGAPA2, SLCO2A1, TMEM253, STOM, FAT1, EDA, CNNM4, TIMM17B, NFE2L3, IL1A, NBPF3, SLC5A2, GGT6, BBLN, KRT5, LHX4, SNAI2, GNG11, PLEKHA4, MAG, SLC2A3, POU2AF2, METRNL, APOBEC3G, PDZD2, CHMP4A, SEMA4B, ETFB, TBC1D8B, CFAP45, COL27A1, B4GALNT3, NEBL, PYCARD, PDGFRL, SERPINB13, APOBEC3F, KLF7, RAC3, KLHL13, NRXN2, MROH6, GM2A, BMP5, PTPRE, GNAO1, ABCF1, CRYGN, ANO9, ZBTB18, LMNTD2, WDR45, ABCA12, FGFR2, ZEB1, SLC29A4, FUT8, IL18BP, AJUBA, KLK13, GSTK1, CTH, DES, BIVM-ERCC5, CCDC159, NT5E, BHLHE40, DIXDC1, TACSTD2, SSUH2, FRMD4B, CCN5, PDZK1, LRRC61, MX2, OTOP2, TIPARP, MARCHF3, C1QTNF9B, FBXL3, HMGN4, RCN3, RGS2, NPBWR1, COBLL1, TKT, ERFE, BCL11B, ELAVL2, NNAT, SH2D5, RALGPS1, EPN3, DNASE1L3, FBXO44, PERP, KRT4, MILR1, PADI2, KALRN, ARHGAP11A, TMEM40, KLK9, SYTL1, CDC42EP2, DUSP2, HS3ST6, G6PD, SPATA9, PLB1, ADRA2C, KDM8, ITPKB, CRIP1, EYA1, MICU2, KATNAL2, MCAM, EDIL3, CES1, PRDM1, SAPCD2, TMEM144, CEP126, LGI3, CREB3L2, PELI1, TSPAN1, PECAM1, CDH2, NINL, PHF21B, HYAL1, SMAD3, MB21D2, EPAS1, ZNF618, CARD14, GJB3, NDFIP2, CEBPD, B3GNT7, CPNE8, HOMER2, SPRR1B, OVCH1, CCDC80, SLC38A6, HES1, SH3PXD2A, IVD, UXT, OSBP2, FJX1, LRP1, MYO1G, PRSS12, FIBCD1, F2R, THSD4, GLIPR2, CHAC1, SLX4IP, MYO7A, SH2B1, HYPK, MEOX1, KCTD17, RASGRP1, RTF1, PABPC4L, CITED1, PLEKHH3, CCR6, DSC2, MYH10, SFMBT2, AFAP1L1, AKR1C3, ATP10D, ABCC3, KLK5, IL17RA, UACA, CNTNAP1, ABLIM1, FMNL1, IL20RB, CLEC2B, FABP6, MACF1, ADGRA2, G6PC3, HOXB9, SLC3A2, LOXL1, ZNF750, COL4A2, CEMIP2, MYO16, FAM8A1, FAM86B2, FAHD2B, TBX3, NFKB2, HOOK2, RASGEF1B, RHBDF2, ADGRG1, CRIM1, KNL1, SNURF, ELMO3, MAL, RIOK1, AQR, SOX9, GAS2L2, UGT1A1, ZNF441, RCBTB2, ADGRL1, LYPD5, ANXA4, DNM1, FRRS1, NIPAL3, KLRG2, FGFR4, MCTP1, CELSR3, CHSY1, SLC1A5, SPRR3, DNAH5, RIMS1, SMIM22, GAS1, ALS2CL, CRYL1, CASP1, TMEM132A, HES7, MCC, PAK1, BCL3, HDAC5, NLGN2, ZNF774, EPB41L2, CUL7, CLDN7, NTN4, CNTNAP2, POF1B, PGBD1, KATNAL1, PDIA5, ZNF544, PHF11, STN1, NFASC, COG7, CCN3, RBM11, RPRM, PID1, SPARC, COL6A1, SAP18, FYB1, ZNF85, TMEM45B, ENO3, ANKRD2, GMPR, SLC1A1, KRT16, TGFB1, CLMB, EEF1A2, ATP8B1, TGM2, FOXO6, FBXL19, PIWIL1, CYP2S1, SYPL1, DBNDD1, PLXNB1, TMEM139, ZFHX3, SYT15B, STC1, DUSP9, CYP3A5, CD177, CST3, STX11, TBX2, PSAPL1, PRICKLE3, GALE, MAD2L1BP, RETREG1, HBEGF, NNMT, ADAMTSL4, AXL, EFNB1, PLCB1, EEF1AKMT1, SMARCD3, GJB2, ATP1B3, S100A9, NFATC1, SLC39A4, ENTREP3, SPON2, ACY3, H3C3, HIVEP3, NAT1, DEAF1, ZNF496, PCSK9, MAOA, ZNF813, TMC7, RAB40C, SCARF1, ASAP3, BDKRB2, ERI2, EEF1E1, ANXA8L1, CACNA1C, FXYD3, TTC22, SNN, LRFN1, SDC3, KITLG, SLC25A22, NBPF20, UBR1, RAPGEFL1, SMAD6, PTCH2, SLC22A4, MAPK10, NIPA1, TAOK3, C1QL1, MELTF, ABCB4, LLGL2, BTC, SIPA1L3, HS3ST3A1, GFI1, EPB41L4A, GAREM1, LCMT1, MEGF6, BIRC3, FGR, USP49, LOC112268067, PKP1, CACNA2D1, SGPP2, H2AC16, CTSH, FLOT2, TM4SF1, SLC46A1, ARMC5, NPRL3, RHBDL1, PMP22, CYP4F3, DDN, ZNF18, MAGEA1, STXBP1, NPL, TNNT3, ZBTB12, PGBD5, TRMT10A, FGF14, ZNF483, SAMD12, GTPBP2, S100A11, C1orf21, IL1B, KLHL4, GLDN, TNS2, SLC8B1, ATP6V1B1, DNMT3B, OAS2, MMP28, LUM, GNAI1, PRTG, SDC1, ZSCAN21, SRCIN1, PMM2, TSPAN8, TJP3, DMKN, GPR20, LGALS7B, CDKN1A, TP53I11, SDK2, LYPD6, E2F3, CBLB, IL1RAP, SH3BP5, CLCN4, MR1, CLTB, GPC1, PDK3, MSRB1, GDPD3, AGER, HTRA1, CRPPA, DEGS2, IRX4, MUC5AC, DNAH3, UGT1A7, FAM131A, EDAR, NOTCH2NLB, FZD1, NDRG1, GOLM2, EFNA2, ARRB1, IQANK1, SUSD6, PLPP1, RAET1G, TUBB3, NCKAP5, RGS3, TTL, SQSTM1, NUBP1, TRIM31, AAAS, WDR13, RB1, PSMB8, TBC1D2B, SLPI, IGF2BP2, EMC4, TMPRSS4, CRISPLD1, BRPF3, PDE10A, SHROOM1, HOXD8, TMTC1, ZNF106, DGKA, SSR4, DUSP6, TRDMT1, SELENOP, PLEKHO2, LFNG, MAST2, PTPRJ, MGAT5B, AOPEP, CRYZ, PRR15, FAM86B1, BCL6, SDR16C5, EPHX2, TRIT1, TG, KLK11, IL20RA, EIF4E3, SKIC2, PARD6G, ADH1C, ANKRD29, PSEN2, DAPP1, RMI2, EHD1, KREMEN1, DMPK, GSTM3, CPZ, KBTBD11, KLK6, SHOC1, MYBPC3, MAFB, ZEB2, HAUS4, RRP36, EFHD1, CLDN23, IPCEF1, SLX1B, PRKAA2, OXTR, ZNF516, B4GAT1, TERT, SEMA3G, PHETA1, WNT5A, ZSCAN12, CEACAM1, KRT81, PROSER2, RDH10
Column: 41598_2024_75861_MOESM1_ESM.xlsx-Sheet13-Unnamed_11

Genes (20): RPS3, TUBA1B, AHNAK, CCR1, CACNA1C, CCT5, BTG3, CEBPA, HMGB1, MRPL3, DSEL, FIS1, MRM3, DHFR, CCND1, FOXA1, HAX1, CXCR4, MAGEB2, ABCB1
Column: 41598_2024_75861_MOESM1_ESM.xlsx-Sheet13-Unnamed_20

Genes (5): PGK1, MYC, CERS6, PTEN, ACP5
Column: 41598_2024_75861_MOESM1_ESM.xlsx-Sheet13-Unnamed_21

Genes (11): SKP2, ITGA5, IGFBP4, SNAI1, TGFA, ERBB3, ICAM1, CD44, HPCAL1, AKT1, TGFB1
Column: 41598_2024_75861_MOESM1_ESM.xlsx-Sheet13-Unnamed_22

Genes (365): DNM1L, CDKN2A, TLR6, CNR1, EREG, NTF3, HNRNPC, MX1, MMP10, CD274, LCK, HOXD11, CXCR5, PRLR, ADH7, SERPINE1, FCGBP, CIP2A, TRPM7, WRAP53, PLAU, CSNK2A1, FHIT, LAG3, CDH2, CD276, TNFRSF9, PAK1, HMMR, JCHAIN, VEGFA, SLC1A5, TIMP3, MUC1, GLS, RCHY1, DCBLD1, EPC1, TUBB4B, HGF, CD3E, CCR7, ERCC4, XRCC5, HSPA5, JOSD1, SMAD6, STC2, TGFBI, ABCG1, HSP90AA1, COL24A1, ATG5, MPHOSPH10, ACLY, CXCL13, CD68, DBT, SFRP1, SYK, LTBP2, THEM4, TMSB4X, HIF1A, PDCD1LG2, LYN, LAMB3, ZNF569, FSTL1, AZGP1, FSCN1, AGK, PRMT5, PTHLH, NSUN2, TWIST2, FCGR3A, KLRB1, NT5E, METTL1, NEK6, CCR4, ITGB1, CDK7, AKT1S1, NR1H2, SLC16A1, SLC2A3, IL6R, BCAR3, SP3, RAB25, LAT, FOXD1, CGAS, STAMBP, ENTPD1, UBE2C, CCT3, IFNAR1, DOCK5, PLG, FGFR4, PLEK2, ZEB2, SEC11A, DIAPH1, EPHA2, SPHK1, EIF4EBP1, TUBB3, RHCG, MMP9, NQO1, INHBA, MIF, HNRNPA2B1, SPOCK1, TKTL1, COPS7A, DOCK8, VIM, POPDC3, NFIA, ALKBH5, TERT, TACSTD2, ENO2, SLC2A4, KLK6, YTHDC1, HAVCR2, ASS1, PIK3CA, AATF, MVD, TLR7, RAD51, TAFAZZIN, BASP1, SEMA3A, IL21, PRSS1, CCNB1, NFATC2, IL2RA, RIPK2, LAMTOR5, ACACA, TLR8, SIX1, DERL1, IGFBP7, TLR3, CD96, TLR1, MMRN1, PSMD14, CRP, POU5F1, STIM1, DDX3X, CXCL2, VEGFC, HRG, S100A3, ATF6, CHRNA5, CXCR2, INS, MECOM, LYPD3, PROM1, CBR1, PMM2, HMGA2, CD8A, EPHB3, EFNB2, CDC45, WWTR1, SLC13A4, SESN2, ANGPT2, LIMA1, FXR1, RB1, FEN1, YBX1, LIN28B, PLEC, SLC7A11, PDGFRB, PRF1, FTO, BDKRB2, GCLC, HSP90B1, CTSL, PKM, MYH9, CD3D, LGALS1, CD40LG, ITGA5, PVR, HUWE1, MS4A1, ISCU, CTTN, SLC13A5, SLC16A3, QKI, BCL2L1, COL22A1, HPRT1, PTTG1, EIF4A2, VEGFD, TLR9, ZNF703, TRAF6, SERPINB3, IDH2, IGFBP3, CCL2, CDK6, DCLK1, PIK3R3, POGLUT2, BST2, TRIM66, SPARC, SQLE, H2BC9, ARG2, ACTN2, PACC1, SCARB1, CBX3, ME2, GIGYF1, SF3B2, MYL1, CCND1, ID2, VSIR, BECN1, EFNB1, RIOK2, HSP90AB1, CSF2, COPS2, PITX2, CTLA4, UBE2M, KLF4, ADH1C, SELL, S100A8, CD63, FRMD4A, SLC3A2, SLC31A1, JMJD6, NPC1, GSDME, MAPKAPK2, CFL2, FADD, TFRC, MDM2, MYL11, CD47, ITGA6, HOXB7, GPNMB, LETM1, EPHB4, DIAPH2, NRP1, ATP13A3, LASP1, PLK1, FLT1, S100A7, METTL3, XRCC6, COPS5, PPP1R13L, PDPN, PTX3, CDK1, CBX4, PTK2, IGF2, IGF1R, USP7, ELMO3, HEY1, MMP2, SLC25A39, PDCD1, MME, MYO1B, HMGB1, GDNF, ECD, BAG1, FKBP1A, KLF10, CCNB2, DCAF13, FTH1, NAT10, MKRN3, ANO1, P4HA1, MTDH, BSG, GJB7, MTHFD2, PRAME, NBN, FZD2, CDH1, TRIP12, METTL14, DNAJA3, MMP1, ACTL8, TYW2, SYCP2, PPBP, PSMD7, KRT8, APBB2, LMTK1, ATP7A, EIF5A2, NTSR1, SLC2A1, TP63, AGR2, CXCR3, MFAP5, BCL6B, ITGA3, UBE2O, TIGIT, HSPA8, TRIM24, DKK3, AURKA, SLC1A6, EPCAM, DNMT1, CXCL1, CXCL3, HAAO, TIAM1, CREB5, ANXA1, RPN2, PTMA
Column: 41598_2024_75861_MOESM1_ESM.xlsx-Sheet8-Unnamed_3

Paper: PMC11511878 (part 2 of 2)
